Paper: PMC10986756
Gene lists read by software from the paper's tables and supplementary files (Rummagene). Names were converted to human gene symbols, whatever the organism studied; row order is not kept.

Column: JEM_20232387_TableS2.docx-0-Table_S2_Variants_of_uncertain_significance_identified_in_probands_2
Genes (17): DOCK8, FAT4, TONSL, C1S, BLOC1S3, COL7A1, TMC6, MRTFA, UNC93B1, ATM, EIF2AK3, SLC37A4, ACD, FOXN1, SLC11A1, DUOX2, DCLRE1C
